Paper: PMC2695132
Gene lists read by software from the paper's tables and supplementary files (Rummagene). Names were converted to human gene symbols, whatever the organism studied; row order is not kept.

Column: v1.xml-Table_3-Region_gene
Genes (13): ADAMTS9, WFS1, KCNQ1, NOTCH2, THADA, PPARG, SLC30A8, KCNJ11, HNF1B, IGF2BP2, TCF7L2, CDKAL1, JAZF1
